Paper: PMC12384784
Source: Rummagene, which extracts columns of genes from supplementary tables. Genes are given as human symbols even where the study used another organism, and not in the table's order.

Column: cimb-47-00580.nxml-Table_1-Biomarkers
Genes (9): BDNF CCL2 CHI3L1 GAP43 GRN SNAP25 TARDBP TREM2 VSNL1
